Paper: PMC3775000
Gene lists read by software from the paper's tables and supplementary files (Rummagene). Names were converted to human gene symbols, whatever the organism studied; row order is not kept.

Column: fimmu-04-00285.nxml--NLR
Genes (5): NLRP6, NOD2, NLRP7, NLRP12, NLRP2
